Paper: PMC11734332
Gene lists read by software from the paper's tables and supplementary files (Rummagene). Names were converted to human gene symbols, whatever the organism studied; row order is not kept.

Column: 12885_2025_13464_MOESM8_ESM.xlsx-predicted_target_genes-Unnamed_2
Genes (1208): SH2D1B ELMOD2 DIP2B RIPOR2 NACC1 STK35 PPM1K CDR2 MTAP KIF1C FXYD3 LY75-CD302 GATD3 YAP1 HSPA9 ZNF92 CISD1 ETF1 KDM2B TRIM5 TMX3 ROCK2 ABLIM1 PGK1 ADGRF5 SRXN1 MSL1 AFF4 IFNAR2-IL10RB YES1 AEN LSM14B A2M TMED2 FRYL ZNF138 C8orf33 TUSC2 SSR1 HSPA4 NPR3 FAM199X SSH1 PIGN FOXO3 TADA2B AKAP6 FHL1 BSG PRRX1 BRK1 MAPK1 CEP170B CALR PRDM2 LANCL1 EPB41 DNAJB4 IGFBP4 PLEK SCD PITHD1 ITPRID2 RBFOX1 PLEKHG3 TMEM109 ZFAND5 PHF2 PAFAH1B1 EMC6 NUDT21 CAVIN1 HINT1 RALGAPB SUPT16H SEC23IP GPM6B PTCH1 MMS22L JUN C1orf210 TCF4 NICN1 RNF14 GTPBP1 TLCD5 MIEF1 TK1 ACLY REL TNS4 KDSR ROBO4 TOR1A MFSD6 PRC1 RIMS4 DERPC BRPF3 KLHL31 EIF4B LETM1 BBS10 SYNPO POLR2E KMT2D ERAL1 SRPRB UBXN2B CYFIP2 TP53INP1 EARS2 RPS6 IPO9 CRTAP ROR1 CMTM6 SOX4 RER1 HHIP SAR1A ADGRG1 ATP6V1H PMEPA1 UBR1 PLEKHB1 MED26 MRPS28 ALG10 EYA4 PTMA SLC1A5 ATP8B2 MARCKSL1 ERGIC2 LYSMD1 RPS6KA4 PER1 PAQR5 RABEP1 SUPT6H ARHGAP5 EIF4G2 RPL31 THAP5 VOPP1 CSE1L COX15 SYNJ2 RGS5 SH3BP5L EIF2AK1 VAT1 CD46 HELZ UGP2 TBC1D20 TANC1 CD80 PRKCI JCAD PDZD2 SDE2 HSPG2 MPHOSPH6 PHC2 NPTN ADD1 MN1 CDS1 AUTS2 GALK1 STK10 SYNJ1 PPP3CA CACNA2D1 LNPEP KDELR1 UBR5 ADGRL2 POU2F2 GNL3 SHTN1 MRPL37 RBM8A CAPNS1 PEG10 MSI2 RFTN2 SDAD1 LAD1 ST13 USP22 AGO1 RAB23 MARK2 ARL5A ZNRF3 COQ8A PRKAB2 PRP4K ITPKB PDLIM1 CEMIP TOMM34 PLAGL1 SOX5 PRKAR2A SPTBN1 FBXO28 LGALS8 USP24 FOXP1 BCAT2 MAP3K21 MAP1B SCML1 MTA2 MAP4K4 CCDC50 TMEM245 DCP2 EGR1 STK17B RAD1 KRT80 MAPK8IP1 CLASP2 SCCPDH SLC25A17 NFIB SPTLC1 PDS5A MTPAP JPT2 SERINC1 RABL3 KAT7 FBXO10 ABCC1 EAF1 RBM4 TXLNG MLLT1 EIF3J HNF4A CDH11 CASP7 EVI5 YRDC DYRK2 ANKH RAF1 UBE2W AKAP11 NAA60 KDM7A RAC1 IDS YWHAG RNF144A CAMTA2 USP25 MYADM GINS1 TRAPPC13 MMRN1 PLXNA2 ZDHHC3 RAB3IP ELAVL1 DDX19A RGS4 PLEKHB2 ARHGEF2 FRMD8 RFXAP DCUN1D4 C2orf68 MAT2A HADHA E2F3 MED1 ZC3H4 CAMSAP2 ABCC10 FOXK1 PARD6B NKIRAS2 KLHDC3 CAMK2D PALM2AKAP2 DTNA NUAK2 CREB3L2 COMMD9 NME1 NRP2 ARNT2 SCAMP1 SGCB CALM1 MYO5A STK38 NCR3LG1 BPNT1 LPIN2 LNPK SPIN1 DUSP16 INPPL1 PRKACB WSB2 TARDBP EXTL3 MINDY2 ZNF106 UBE2Z CCNJ PTAR1 IQGAP1 PAICS STX12 DUSP22 SMCR8 DLG1 HS3ST3B1 MYZAP TTPAL SMG7 DDAH1 TMEM250 ANXA7 PDGFA FAM43A WDR36 NT5DC1 KIF2C SLC25A37 PHLDA1 PHF6 SLC9A2 BMPR1A ATAD1 FAM219B PSAP PIEZO2 TRIM37 MAP3K8 UBR4 IMPA2 SARAF SNX30 STOML1 PPP2R2A MPHOSPH8 BCL2L11 BCAT1 ZNF540 FANCF IFNAR2 PACS1 HMGB3 SUMO3 PHF8 ULK1 BMPR2 PPIL2 ARPP19 FBXO21 BGN HS2ST1 TBL1XR1 CTDSPL SDCBP PPHLN1 ZDHHC7 GRSF1 DKC1 ANKMY2 OAS2 KCTD3 NRF1 ESYT2 DDX17 ZBTB34 NDUFA2 RAB3B ADAT1 TPM4 METTL21A TFAM CRY1 ARPIN-AP3S2 SLC39A10 EP400 CERS2 UPF1 RABGAP1 LIFR TSPYL1 MLEC MRFAP1L1 SKIL THRB CD276 BACE1 TMEM185B MNT TOR1B CCDC93 SPOP DCAF12 TMED3 TSC22D1 DLC1 ZBTB6 STXBP1 NCOA7 TMEM135 WWC2 TRAF6 ZNF217 BTBD7 SLC10A3 TBX3 MIB1 SLC25A44 SFMBT1 TTC14 HYOU1 SYNCRIP ZMYND19 CLINT1 IL6 PDS5B COASY RIGI UBQLN4 TMEM63C PKN2 COL5A1 HNRNPD GCC2 SLC1A4 CTDSP2 PPM1A TPM1 APPL1 CNOT6L BTG2 GFRA1 THAP1 ANO7 OSBPL2 CIAO1 SRSF1 MEGF9 APC TMEM101 TANC2 SYNGR2 FYCO1 GTF3C4 RARA ARL8A KHDRBS1 ITM2C FBXO30 ZNF253 SH3PXD2B LDB3 CASP2 PSAT1 BDNF PPP4R2 NXT2 SMAD3 CHTF8 GATC ZNF529 FAM120AOS CHRNA2 RAB2B LEPROT ITFG1 NPTX1 HMG20A NUMB ATP6V0D1 USP54 CYTH1 RFX7 CHML MTUS1 DNAJC16 MPZL1 RBM25 MCFD2 KLHL42 SNIP1 HNRNPH3 IGF1R OPA1 OSGIN2 COPA TRIM28 HIPK1 ZNF592 SENP2 MKLN1 COPS8 STK4 LPGAT1 SLC7A5 MARK4 SSR3 ATP13A3 GATD1 CYTH3 N4BP1 TRAPPC10 DYNLL2 ACER3 NUDCD3 ARFGAP2 SPTAN1 FIS1 SAP30BP GIT2 PNPLA8 ZNF207 SEPTIN9 ZNF619 SELENON GRPEL2 MXD4 SECISBP2L GRWD1 TET2 CDKN3 RPS15 WDR4 ZMIZ1 LIMD1 ATP11A DRG2 MOB1B CDK12 SUB1 GALNT10 ANK2 SRPK1 CLSTN1 HSPB8 YWHAB BCLAF1 FBXL5 AMOTL2 CD47 INTS15 MLLT11 SLC1A2 FOXJ2 RNF26 SBF2 HOXA9 TSPAN14 ZNF273 STMN1 PTK2 SH3RF3 SLC16A9 CCNL2 CHMP4B MYO1B BCL9 ADAM19 C18orf32 TRAM1 RBM39 SLC38A1 BRCA1 FAM8A1 ZNF264 RBM14-RBM4 RNF4 DPYSL2 THSD4 NFE2L1 UBFD1 TOR4A SGSM2 RRAGA VPS13D TSN ZC3H6 STAU1 NISCH CAPZA1 SKP1 USP33 PSMD7 STRN4 MLXIP SEMA3C ITGAV AKT2 KLF7 CADM2 SNX5 NUP155 RNF44 GPRC5B CBX3 ZNF322 SFRP1 FURIN CARD10 IRAK1 SMIM30 BAZ2B NCOA5 CELF2 CHMP1B FBXW7 GM2A TNFRSF10D PWWP3A VPS50 TAF1 OSBP SRSF6 ATP5MC3 CAPN2 RBL1 B4GALT4 PTPA FRY CD93 RCHY1 POLDIP3 MMGT1 SH3PXD2A ERLIN2 PRCP SLC29A1 POLR2M KLF3 DCK FN1 GNAI2 PCBP1 SFXN1 RNF114 ATMIN POU2F1 TEX261 ST8SIA4 ZNF644 RERE GGA2 KBTBD2 ATXN10 SLC35A1 PAG1 TRIB3 RNF34 PNPO RTF2 TIMM23 WDR47 KRT10 SMU1 USP9X FOXQ1 DBT IFNAR1 LSM4 CBX5 PPP2R1B AP3M1 KLHL28 SAMD8 STAT1 IPPK B4GALT5 UBE2G1 TRIM16 PMAIP1 USP37 HIPK3 LGALS3BP ARK2N TOR1AIP2 ANAPC13 KCNG3 GATAD1 SIK3 TGFBR2 G3BP1 SAMD9L YPEL2 TM9SF2 RCAN1 ERBB4 TUBA1A FBXW2 ONECUT2 VIM SLC7A1 NFIX HNRNPUL2 LY75 HADHB TCIRG1 PXN RMDN3 CDK5R1 CYBRD1 WDR45B PRKACA PUM2 FLNA DCAF5 OTUD4 CDKN1A BRD3 RHEB SLK SPINDOC ZBTB44 ANKFY1 INSIG1 CKAP2 ALG10B REPIN1 ZNF678 SEPTIN2 GPR107 ACTA2 ARL2BP BMP2K CLSTN2 BAG1 ASXL2 GNB4 SH3BGRL2 SEMA6A G3BP2 NEMP1 FBXL17 FBRS ASAP1 SUN1 DST SEMA6B SORT1 CD109 METTL9 NID1 RO60 ORAI3 SPAST ZNF416 SLF2 NHLRC2 CDK6 BACH1 SESN3 SRF SQSTM1 PNRC2 PHYHIPL NR2F2 MPDU1 AP3S2 ACAT1 CNOT6 TMPPE ATG16L1 TAF8 DCAF17 TMEM33 ARFGEF3 PTGFRN PROM2 ATXN1L UBE2E2 FZD3 UBN2 ZBTB41 IVNS1ABP ARL6IP1 PDHA1 SH3RF1 RBM33 MTPN SSNA1 COA7 BABAM1 BAHD1 SERBP1 RAB18 CHST14 BICD2 FBXL3 TMEM39A MTF1 CELF1 ZNF629 ZFYVE1 NOLC1 IGFBP5 MTHFD2 CADM1 EDEM3 TSR3 SOWAHC ZNF451 BCAS1 ZNRF2 ERRFI1 ARID3B SDC4 CYB5D1 OAZ2 RBM42 PODXL CD59 NMT1 C1orf198 GALC CPEB3 SIN3A SPTLC2 CNST SLC1A1 STXBP5 UTRN MRFAP1 COPS7B PI4KB CCT2 KCTD20 HNRNPC HECA ZNF3 PRR12 CSGALNACT2 CAMSAP1 LPL YEATS4 HACD2 SETD2 ITSN1 LONP2 RRBP1 ADCY9 ZBTB2 KLHL5 CPM PPARGC1A MEAF6 MYBL1 PABIR2 CILK1 CREB5 TBC1D16 MTG2 PRMT6 NECTIN1 SMAD2 CDC42SE1 TRIM8 USP3 PTPN1 MPEG1 TMEM123 RRP15 DKK3 PPFIA1 FOXD2 BZW1 KCTD15 DENND11 HLA-C NR2C2AP KPNA6 CIPC RHOA LIMCH1 CKAP4 FCF1 SEC24A NPLOC4 LRRFIP2 LIPG CTSB SLC2A3 PTPRA FLT4 GOLM1 LIN28B NUP58 ITCH SMG6 KAZN GLDN TLR4 TTL FBXO3 HOXB8 SCP2 SIKE1 PPP2R5E TMED9 RALGPS2 TMEM214 RAB1B GPX3 PRPS1 RAB3GAP1 TULP4 IST1 EFNB2 JMJD1C DNAJC5 CAPRIN1 EXOC8 CDK1 GPCPD1 PRDM13 SLC35E3 HECTD1 ASS1 EGFR PMF1 ID2 LAMP1 ATG9A ELOVL5 SCRN3 EIF4A2 ELF2 RPL17-C18orf32 CLTA REEP5 CREBL2 ATP2B2 SPG21 DPP3 SLC12A6 RCAN2 PHF20L1 SLC30A9 GDI1 MAPK14 NRAS PPP1R15B TERF1 CUL5 PGR DPF2 UBE2G2 GATA4 DPPA4 DNTTIP2 B4GALT3 EML4 DHX36 TRAM2 KLHL15 SYT1 ARRDC1 APMAP DYNC1I2 STC1 VTI1B CNOT4 RNF169 ETS2 HYCC2 EIF4EBP2 GNS ZNF275 ZNF367 TXNIP FRS2 ESR1 LASP1 TMEM167A ZC3H14 EPB41L4A DNAJB14 STARD7 PPP1R12B CDIPT SCML2 ARHGAP26 EXOSC6 ADAR PIK3R3 GJC1 QKI ACVRL1 DNAJC6 FGFBP3 PPM1B SLC7A2 ALKBH5 PAK2 CERK WARS1 ARF6 LIN7C PSD4 ZKSCAN5 ABHD17C ERLEC1 TRAK2 MKRN1 KDM5A MTR SPIN4 RPL5 HSP90AA1 GINM1 NBR1 GABRA1 EIF1B SFXN2 ZNF841 TSPOAP1 TNRC6A STK40 PRKAA2 LARP4B CCK FLOT2 AGBL5 SLC11A2 DNAJA2 ZNF148 MECP2 CYP51A1 BAIAP2L1 SUV39H1 CD34 ERC1 SERP2 MXD1 ATP5MC2 RPRD2 SEC61A1 AKT1S1 CAT PHLPP2 TRMT6 OTUB1 MOSMO CLEC2D MDFIC ARHGEF40 SLC4A7 NFAT5 CSNK1E DIO2 CHKA ANKRD52 WBP2 NIN PDE3A DCAF7 SUPT4H1 ATAD3B ZFYVE26 TCEAL4 ZCCHC14 UBTF ABCC5 LCOR TIFA NFATC2IP XPO1 SOCS4 MVB12A DMXL2 NAA50 CBL GNG2 COPZ1 SLC25A3 NF2 SLC38A2 GOT1 IER5 SOCS5 MIDN EPG5 ZNF614 GPRASP2 NOTCH2 MOB4 SUSD6 SDC1 HSPA13 TGIF1 MARCHF5 KCNK5 B3GNT2 RARG AVL9 HAPSTR1 KMT2C MRE11 PDE7A EFS IMPDH1 WIPF2 RBM26 EXOSC2 STX3 SH3GL1 ITPRIPL2 MRPS10 FAM168B KDM2A SLC6A6 STK17A IKBKB PATL1 NKTR SF1 MARCHF6 DMAC2 ATG12 CALM3 SLC30A6 MED20 ANKRD46 KIAA0408 ATP2B1 RUFY2 SNTB2 KDM6B AP2B1 FBXW11 FAM114A1 CYP7B1 PTBP1 CHEK1 MBNL3 HIF1AN NCAPG COL6A3 MGAT4A ZDHHC9 MTMR9 FADD PCYOX1 LBR FXYD6 SEC16A ALPP SACS ABHD2 SELENOI SRGAP1 SET ARID3A PRKCE AKAP1 PHKB RALBP1 GABRB3 CCDC6 ADGRE5 MFSD2A SLC35F1 PHLDB1 PTPN11 WASF3 PDPR MRPL19 SNX6 MEPCE LPP LFNG CNIH4 PHF12 CAPZB WRAP73 ARF5 CD44 SPCS1 EGR3 NDEL1 ZNF595 C1QBP STIM2 STK25 CHUK PSENEN ZNF652 PPP1R16B SERTAD2 SLC39A1

Column: 12885_2025_13464_MOESM8_ESM.xlsx-predicted_target_genes-Unnamed_3
Genes (1207): PLXNA2 HNRNPD ATP2B1 VPS13D SHTN1 BGN DCUN1D4 ATAD1 SMU1 RRP15 TRIM28 MSI2 DMAC2 PSMD7 ZNF207 ITPKB SYNPO KMT2D TMEM33 RNF114 SARAF UBE2G1 MXD1 GDI1 DNAJB4 USP25 ITFG1 LBR EGR1 PODXL SRGAP1 TSPYL1 SUB1 TOMM34 PUM2 DST RIPOR2 XPO1 GM2A SORT1 CDK12 DIO2 SEC24A RPS6 MARK4 TCF4 SLC7A1 ELAVL1 ASXL2 ADGRL2 FBXW11 ID2 RABL3 YWHAB ROR1 PDS5A NCAPG ZC3H14 ATP11A HECA TMEM39A ZNF367 CDKN3 ZNF106 SPTLC2 YRDC GTPBP1 LRRFIP2 RMDN3 STRN4 PPIL2 SNIP1 MRPL19 ADGRE5 HSP90AA1 E2F3 HINT1 RPL31 FOXJ2 RBFOX1 ARFGAP2 KLHL42 PDE7A ANAPC13 SLC2A3 ZNF264 ALG10B TNFRSF10D MYADM USP22 PHF20L1 PTGFRN GPX3 SEC16A ZC3H4 LPIN2 RRAGA DERPC ATP5MC3 RPL5 ANKRD52 HSPA4 TMED2 SEC61A1 MRPS28 TAF8 TPM4 CCDC93 OSBPL2 FBRS PTBP1 SDC4 KAT7 CIPC PIEZO2 POLDIP3 SELENON UBR5 HOXA9 BTG2 MKRN1 LIN7C CD276 MMGT1 EYA4 FBXW2 ERAL1 NACC1 NME1 CLSTN1 DCAF17 SSNA1 NCOA5 APC SH3PXD2A GPM6B RAB3B CALM1 SLC38A1 LASP1 FBXO10 FZD3 EP400 GRPEL2 ITPRID2 DKK3 CLSTN2 PPP2R2A TANC2 SLC35E3 SGCB ZNF619 PEG10 ACER3 KRT10 CNIH4 TBX3 SECISBP2L COPS7B MMS22L G3BP1 JUN ELMOD2 ACVRL1 MPDU1 PRKCE FLOT2 SOCS4 CYFIP2 CHTF8 TMEM250 GPRC5B DBT CBL ARK2N ARL5A COL6A3 TIFA SSH1 SOX5 MAT2A NKIRAS2 MN1 FBXO3 BAG1 MLLT11 OAS2 STX12 UBE2G2 CDC42SE1 TUBA1A TIMM23 CD46 NUMB PRKAB2 ZNF148 NKTR RBM8A PHYHIPL KIF1C PHLDA1 FRMD8 SFMBT1 SRPK1 KRT80 RAB18 QKI ARRDC1 PDZD2 SLC1A1 MPHOSPH6 RER1 B4GALT3 AP3M1 GPRASP2 PSD4 USP24 VIM PRKACA MPZL1 TMEM167A CASP2 MLXIP BSG HSPB8 AGO1 MAP3K8 DNAJC5 PHF8 IFNAR2 DPP3 CHST14 GPR107 RAF1 FXYD3 HECTD1 COPS8 JPT2 SAMD8 GABRB3 ZDHHC9 CHUK SCML1 CNOT6L SENP2 CAMTA2 PRCP CAPZB SCD UBE2Z DUSP22 CNST STIM2 LSM4 PGK1 LGALS8 CCNJ PIGN RAB1B GALK1 PMAIP1 TBC1D16 ABHD2 MGAT4A SERINC1 FLNA ARHGAP26 SEMA6B SLC30A9 CAVIN1 CHMP4B LFNG UPF1 YPEL2 EIF2AK1 PRKACB WWC2 PPP1R15B RPS6KA4 MSL1 CD59 SOWAHC PTPA SPOP TGIF1 AKT2 STXBP1 TBL1XR1 MARCHF6 SLC29A1 UBXN2B PMF1 PROM2 SLC25A44 EPG5 PPM1K FIS1 SAP30BP NXT2 MTAP ZMYND19 CHKA STXBP5 ZNRF3 EIF4B BMPR1A UGP2 HADHA EGFR DCAF12 EXOSC2 BTBD7 RAD1 HNRNPH3 FBXO21 CDH11 OTUD4 ZC3H6 TEX261 MPEG1 TARDBP TERF1 PSAP STK10 RABEP1 NUDT21 COMMD9 ABCC5 CBX3 FAM199X TRMT6 NRP2 SERTAD2 AEN KDM5A SMAD3 AUTS2 RABGAP1 ZNF592 TTC14 MLLT1 NOLC1 SLC11A2 ARL6IP1 MMRN1 LIFR RBM26 CD80 YWHAG AMOTL2 LPGAT1 MEAF6 LPL STK17A SLC10A3 PHF6 NDEL1 ADGRF5 CELF2 NAA60 WDR36 SEMA6A SLC39A10 LETM1 SMCR8 CHRNA2 KDELR1 OAZ2 OSGIN2 MXD4 MIEF1 TCIRG1 TP53INP1 CHMP1B BACE1 ZBTB2 ZBTB41 CD93 FAM168B RPRD2 THSD4 POLR2E NECTIN1 MLEC MYZAP TMEM135 RALGAPB DDX17 SPIN4 NFIB RGS5 MARK2 FRY PDS5B NPTX1 AP2B1 EPB41 WBP2 MTF1 ZNF540 SLC4A7 NT5DC1 TM9SF2 FRYL HADHB SLK PLEKHB2 ITSN1 TADA2B LYSMD1 RGS4 SPTLC1 ITCH INTS15 NMT1 STX3 USP33 TUSC2 BAZ2B MTR EDEM3 LAD1 PRKCI IER5 COPZ1 SCML2 PHLDB1 TOR1A C1orf198 IRAK1 SERP2 SLC9A2 ATP8B2 UBQLN4 EXOSC6 ZNF629 SEPTIN9 IST1 CMTM6 SYT1 ANO7 VPS50 BAHD1 SDCBP RNF169 SAMD9L MOB4 CIAO1 ZNF451 PPM1A ST13 RFTN2 TRIM5 MINDY2 SYNGR2 RCAN2 CAMK2D SUMO3 RALGPS2 SLC39A1 GATD3 TMEM123 PHF2 PAQR5 COPA NCR3LG1 SLC1A5 MIB1 WDR45B LCOR ADGRG1 KCNG3 MCFD2 ABCC1 HMGB3 KLHL5 NPR3 NICN1 ARL2BP DNAJB14 UBE2W PDE3A MTMR9 KLF3 SETD2 SRSF1 CD47 IVNS1ABP ERLIN2 CISD1 CKAP2 PLAGL1 ABHD17C MRPL37 SBF2 ONECUT2 KLF7 USP3 TRAF6 SUPT4H1 FYCO1 METTL21A ARPIN-AP3S2 IPPK SSR1 SH3BP5L CLASP2 ZNF3 ABLIM1 SYNJ1 IGFBP4 MED20 AKT1S1 KHDRBS1 GCC2 ITPRIPL2 HIPK3 SCP2 SAR1A SF1 PRDM13 GATAD1 TTPAL ITM2C ATXN1L EIF4G2 HOXB8 SUSD6 DCAF7 HACD2 ZFYVE26 DNAJC16 CHML RUFY2 MYO1B AGBL5 REPIN1 LDB3 KDM2A TRIM8 ZBTB6 MECP2 DCK ERLEC1 PHF12 ARL8A WRAP73 GINS1 TRAK2 AVL9 COASY KLHL31 ZNF678 TXLNG DRG2 SPG21 CEMIP SESN3 SLC16A9 CCT2 FCF1 SNTB2 KDM7A TSPOAP1 ACLY MTHFD2 ZNRF2 TLR4 PLEKHB1 C1orf210 SFRP1 POU2F2 NFE2L1 MRFAP1L1 CSE1L SRPRB PTPRA ZNF841 RHEB GJC1 PRKAR2A ROCK2 BCL2L11 SUN1 SKP1 TOR4A UBR1 SMAD2 BDNF LNPK SDC1 PPM1B RBM39 IMPA2 PDGFA ZDHHC7 TMEM185B TPM1 EIF3J HMG20A STK25 RNF34 ASS1 GRSF1 TMPPE ABCC10 AKAP6 TMEM101 KBTBD2 RFXAP GALC DPPA4 ZNF652 MTG2 BMP2K DCAF5 ADAT1 TRIM16 SPINDOC ATAD3B PCBP1 ZNF644 C2orf68 FOXQ1 NEMP1 A2M ULK1 AP3S2 NUAK2 BCAS1 TRAM2 ANK2 IDS USP9X LY75-CD302 PHKB FBXW7 KCTD20 PWWP3A GLDN ANKFY1 THAP5 ZNF138 RPL17-C18orf32 SPAST STK4 ASAP1 LNPEP ATP13A3 KDSR RAC1 TSC22D1 MAP4K4 SUPT16H LIMD1 PMEPA1 PRP4K BCAT1 GPCPD1 SACS TTL CUL5 NUP155 TFAM SLC12A6 RTF2 ADCY9 ATP5MC2 PITHD1 CDR2 TMEM214 POLR2M SMG6 MARCKSL1 ZFAND5 SLC1A2 DNTTIP2 INSIG1 NHLRC2 TSN FOXD2 NUDCD3 NR2C2AP TMX3 METTL9 HLA-C SOX4 GABRA1 FHL1 FBXO30 MPHOSPH8 ARFGEF3 GINM1 KDM2B MARCHF5 ZNF275 MDFIC STK38 AKAP11 B4GALT4 BACH1 GOLM1 ADAR SKIL GRWD1 RBL1 THAP1 MED1 DLG1 COA7 EAF1 BABAM1 RAB3IP FAM120AOS STOML1 SH3GL1 SCAMP1 KAZN SPTBN1 CAT REEP5 MTA2 MOSMO WDR4 TANC1 MAPK14 ZKSCAN5 CCK ZNF217 PAFAH1B1 IL6 SLC30A6 CYTH3 TXNIP CBX5 CADM1 COX15 CHEK1 CD34 FOXK1 ATG12 HNRNPC KLHL28 GTF3C4 RIMS4 PRRX1 CDK1 GATA4 MVB12A DPYSL2 CREB5 LARP4B NOTCH2 ETS2 DDX19A SYNCRIP CAPRIN1 DUSP16 MTUS1 PTCH1 KMT2C ERGIC2 THRB SCCPDH MRFAP1 LPP CD44 APPL1 GFRA1 ZMIZ1 WSB2 GALNT10 C8orf33 TRAPPC10 ANXA7 PALM2AKAP2 DYRK2 OPA1 DHX36 TMED9 SRSF6 KIAA0408 ARF5 PIK3R3 ZNF273 POU2F1 LSM14B BCAT2 HELZ PTPN1 PABIR2 SPTAN1 UBN2 DENND11 PRMT6 TGFBR2 CADM2 CAPNS1 TSR3 SIK3 CD109 ORAI3 PSAT1 NISCH BRK1 NRAS ALPP SH3PXD2B OTUB1 RPS15 MAP1B ZDHHC3 CKAP4 RNF4 MEGF9 WDR47 CEP170B SLC6A6 TNRC6A BCLAF1 RNF14 KLHDC3 ZBTB44 MED26 CALR HS2ST1 CLEC2D UBFD1 UBE2E2 PARD6B ERBB4 FXYD6 PTAR1 ZNF322 JMJD1C PTPN11 RARG CNOT4 TSPAN14 ATXN10 RNF26 IMPDH1 CRTAP MFSD6 HAPSTR1 NID1 SFXN2 KLHL15 FAM8A1 EFNB2 TAF1 DTNA SEMA3C CCDC50 MBNL3 BCL9 HHIP SUV39H1 PSENEN PPP2R5E TRAPPC13 SRXN1 PATL1 DKC1 RNF44 IPO9 GNG2 RBM4 CDKN1A CYP7B1 CNOT6 ANKRD46 ZNF416 DDAH1 CAPZA1 RBM25 STMN1 NPLOC4 UBTF KCTD3 DNAJA2 RCAN1 DYNC1I2 ETF1 APMAP ZNF529 INPPL1 VOPP1 ANKH ZCCHC14 FBXL17 CALM3 SSR3 TMEM245 SIKE1 C1QBP PPP1R12B ARID3B ATP6V0D1 PNPO GOT1 SH3BGRL2 HNF4A PER1 VTI1B ANKMY2 HYCC2 CAPN2 SH2D1B HSPG2 ZNF92 FANCF ESYT2 SUPT6H LEPROT SLC25A3 TK1 NUP58 CASP7 RNF144A TULP4 SDE2 PAK2 LIN28B SOCS5 BRCA1 RALBP1 PPARGC1A FBXL5 NCOA7 CYBRD1 STAT1 GATC RIGI CAMSAP1 PDPR CLTA CACNA2D1 ARNT2 MYO5A MAP3K21 FAM43A SNX5 ATG16L1 ZBTB34 EXOC8 NAA50 SGSM2 PDHA1 PLEKHG3 FBXO28 RARA PPP1R16B STK17B BRPF3 CDS1 MTPAP SH3RF1 SET ADD1 IKBKB UBR4 SEC23IP SFXN1 SYNJ2 TNS4 STK40 MYBL1 TET2 GNS TCEAL4 BBS10 YEATS4 AKAP1 ATG9A PPHLN1 EPB41L4A CCDC6 RAB23 TMEM63C EGR3 DPF2 ZNF253 EIF1B TOR1AIP2 ADAM19 GATD1 PNRC2 PTMA NRF1 ARHGEF40 SELENOI STK35 PPP2R1B GIT2 PAG1 CYB5D1 MIDN PPP3CA RO60 SRF DNAJC6 STAU1 CDIPT C18orf32 ESR1 SLC7A2 BZW1 CARD10 NDUFA2 PHLPP2 RHOA SEPTIN2 ACAT1 BMPR2 PACS1 REL ARF6 CCNL2 MRPS10 HYOU1 WARS1 STARD7 CELF1 KDM6B ACTA2 LY75 LANCL1 LIMCH1 LONP2 CPM FADD CTDSP2 KIF2C SLF2 RBM33 PLEK ZNF595 TOR1B CLINT1 DMXL2 CERS2 PCYOX1 SLC25A37 ITGAV EIF4A2 PHC2 TBC1D20 PGR FOXO3 KCNK5 PXN LGALS3BP WASF3 KPNA6 HS3ST3B1 ARID3A B3GNT2 ARPP19 FN1 NF2 CSGALNACT2 EML4 GNL3 CDK5R1 USP37 USP54 CYTH1 SCRN3 SQSTM1 BPNT1 DLC1 UTRN BRD3 HNRNPUL2 CTDSPL FURIN G3BP2 MNT CREBL2 TRIM37 SLC7A5 HIF1AN BICD2 MKLN1 NFATC2IP SMIM30 CRY1 SLC25A17 ALG10 SPIN1 RBM14-RBM4 DYNLL2 FBXL3 LAMP1 TRAM1 DIP2B DCP2 PRDM2 ROBO4 CREB3L2 ATP2B2 FGFBP3 PAICS SH3RF3 HSPA13 FOXP1 GNAI2 PTK2 SLC38A2 NFIX STC1 PNPLA8 PPP4R2 ERRFI1 SMG7 SLC1A4 TLCD5 EVI5 MEPCE VAT1 FLT4 FAM219B NR2F2 ZNF614 EXTL3 ARHGAP5 ERC1 ARHGEF2 ATP6V1H NIN B4GALT5 CILK1 HSPA9 MFSD2A GNB4 EIF4EBP2 ST8SIA4 SLC35A1 BAIAP2L1 RAB2B RERE LIPG IFNAR1 MOB1B SNX6 TMED3 CDK6 IGFBP5 COL5A1 SDAD1 FAM114A1 YAP1 YES1 SNX30 TMEM109 SPCS1 CYP51A1 IQGAP1 EARS2 SERBP1 MAPK8IP1 FRS2 PPFIA1 NFAT5 MRE11 COQ8A PDLIM1 CAMSAP2 N4BP1 AFF4 KCTD15 RFX7 PRPS1 SIN3A TRIB3 ATMIN ELOVL5 PI4KB SLC35F1 ALKBH5 ELF2 NPTN GGA2 WIPF2 OSBP CSNK1E RRBP1 PRC1 RAB3GAP1 RBM42 PRR12 EMC6 MTPN HIPK1 ZFYVE1 CTSB JCAD EFS PKN2 CPEB3 IGF1R NBR1 CERK RCHY1 MAPK1 PRKAA2
